Paper: PMC7598382 (part 2 of 2)
Gene lists read by software from the paper's tables and supplementary files (Rummagene). Names were converted to human gene symbols, whatever the organism studied; row order is not kept.

Column: mmc6.xlsx-S6_29_nkTop300genesPosCor_w_M2-Gene
Caption: (negative) correlation. Full list of the top genes, proteins, and pathways is provided in **Table S6**  Table S6Integrated Immune Response Gene Module Analysis, Related to Figures 7, S6, and S7
Genes (292): GNPTAB TMEM273 CCL23 C14orf119 CDC45 GBP1 PAFAH1B3 ESCO2 NKG7 MX1 KNL1 CIMAP1B CHEK1 HELZ2 TMEM60 TTC16 PTTG1 ZNF593 MRPS14 CDCA5 CCL5 MYO6 STAT1 NMI CDC6 PYCARD ETV7 OIP5 EPSTI1 TRIM69 H2AC6 SMC1B TMEM208 MSC CCND2 AP1S1 SLC29A1 PDLIM1 ISG20 ANXA5 POLR3K EIF2AK2 LAP3 BIRC3 DTL ANXA2 HLA-DPB1 PRDM1 PPIL1 CDCA3 NICOL1 CDKN3 IRF7 FAM111B FANCL FKBP5 CISD3 IFI35 SH3BGRL3 PRDX3 GNG5 PLSCR1 TMEM167A MND1 FANCC CLSPN HSBP1 CBR1 TROAP PTRH1 TSLIG3A SAMD9L OAS1 CIT CDT1 PSME2 MT1X NDFIP2 CCDC34 ZBTB38 UQCC2 DUT FUCA1 USP18 ATP6V0E1 BCL2 PDGFRB BRCA1 CCNB2 LGALS3 TXNDC15 GLRX2 TXNDC17 GPR171 CENPF RPS4Y1 PTGDS CKAP2L MCM6 CSAG1 E2F1 ASF1B CENPE EIF1AY RECQL4 RIGI TPM4 CEP15 GALK1 RTP4 ISG15 RPS27L CMPK2 HLA-DPA1 IFI16 GRAP2 MT1E OAS2 HES4 PCNA SMC4 LILRB1 GZMH F8 POGLUT3 EBP TPRG1 IL32 CNP PKMYT1 S100A11 HLA-DRB5 SRFBP1 GGH DTX3L LIMA1 SLC1A5 RAD51AP1 XAF1 ORC6 GZMB DIAPH3 DDX60 CX3CR1 RCAN2 TAP1 ZWINT DEPDC1 ITGAD RELL2 MRPL17 IFI27L2 C1GALT1C1 KIAA0040 CISH BIRC5 PARP12 TOP2A MRPS34 CENPK B2M MRPL46 ASCL2 TUBB3 IFI6 CLEC2D GIMAP7 SP110 IKZF3 SAMD9 TATDN2 RBX1 ATL1 DHFR TMEM223 FADD TK1 FABP5 MRPL41 COA3 CENPW TYMS MT2A SYCE2 PRDX1 IFIT2 RSAD2 DUSP23 ASPM E2F2 CHCHD10 IFI27 CLTA PERP PDLIM7 MINPP1 NECTIN1 IFIT1 H1-5 FAS S100A6 HERC5 SHISA5 STMN1 CNTLN PRDX4 ACTB IFI44L ACTA2 BARD1 HERC6 CENPM CASP1 BRCA2 FGL2 ZDHHC24 PSAT1 MX2 ERICH3 CENPU PPM1K HLA-A RAP2A CDCA2 SLC25A24 UBE2C PRF1 TYMP KIF14 MESD IFITM1 UBE2T APOBEC3B LGALS1 HLA-DRB1 FDXR CST7 B3GAT1 PCBD1 PPIF PDZD11 MKI67 IFIT5 PARP9 SRPRB JPT1 MCM2 TMEM140 LY6E PSMB9 GINS2 PTMS TPX2 AURKB LAG3 MCM4 OASL CDKN2A OBI1 MT1F GIMAP4 UHRF1 EPDR1 IFI44 PBDC1 NUSAP1 CD70 B4GALT5 IL7 OAS3 IFIT3 TMEM14A HELLS TMSB10 PHF11 ATAD2 MCOLN2 IKBIP VIM SPC25 GLUL CDK1 N4BP1 TNFSF10 ACSL4 SP100 SPATS2L PIMREG MCM10 MTLN CDCA7 HACD3

Column: mmc6.xlsx-S6_30_nkTop300genesNegCor_w_M2-Gene
Caption: (negative) correlation. Full list of the top genes, proteins, and pathways is provided in **Table S6**  Table S6Integrated Immune Response Gene Module Analysis, Related to Figures 7, S6, and S7
Genes (256): RPL10A CSKMT RPS28 RPL6 RPL5 SATB1 MT-CO3 CCNL1 RPL26 DPEP2 KRT10 UBA52 RPL35A PFDN5 TLE1 RPL37A HNRNPA0 COMMD6 FHL3 VPS51 SRSF3 LDB2 RPL22L1 RPL4 MT-CO1 MYLIP PPP1R10 DNAJB9 FOS PBXIP1 RPS7 RPS23 RPS5 BEX2 CLK1 RAB37 MT-ND5 ID1 CHMP1B BRD2 TUBB4B MCTP2 RPL27 DNAJB1 CITED2 JUN HMGCS1 ARHGAP9 RPS18 LGALS9B CDK17 SNAI1 CD160 RPL23A CLIC3 FXYD7 MAFF PCBP2 MAP1LC3B RPL36A IER2 FOSB PRR7 C1orf162 TSPYL2 LTB AMD1 WARS2 EEF2 TSC22D2 SAT1 EIF3L PTP4A1 RSL24D1 CSRNP1 HOPX TLE4 CIRBP SRSF7 SIGLEC7 NFKBIA BTG2 KLRB1 RPL21 APMAP RPL29 PDCD4 IER5 CXXC5 NEIL1 STK17A TMC6 PNRC1 JAK1 H3C1 LAPTM5 FBL ZSCAN18 RPL22 YME1L1 TMC8 SERTAD1 KRT86 DUSP2 RPS3A MATK RPL9 RPS15A MAPRE2 MT-ND6 COQ7 KIF9 ZFP36 TMED2 MT-ND3 EPHA4 ERN1 EPS8 PPP1R15A RPS19 RPL3 SLC38A2 GLTP EIF1 RPS16 IFRD1 GSN CRY1 YPEL3 TC2N ITGAM ARIH1 RPL32 MAP3K8 RPL37 ABLIM1 MARCKSL1 RPL24 RPS9 PAM RPLP2 TMA7 PIK3IP1 RPS21 GRAMD1A FCER1G RPS13 MT-CYB MOAP1 BIN2 ZBTB10 RPS6 ZBTB16 RPL10 P2RY8 RPS12 HSD17B11 WSB1 HNRNPA1 TSPYL1 ITGAE SH3YL1 CPNE1 RPL7A H2AX MT-ATP6 ATP8B4 SCLT1 TPT1 XCL2 PABPC1 SARAF CMC1 ZNF410 RPL18 DDX5 RPL34 SUN2 IL18RAP TUBA1A SRSF5 MT-ND4L RPL41 RAB2B IDI1 UBC RBKS RPS14 XCL1 RPS3 MED30 BACC1 BACH2 DDX3X IL2RB RPLP0 RPS24 MT-ND1 EEF1A1 BTF3 RSRP1 HNRNPL DUSP1 TCF7 NACA ARHGEF1 DAZAP2 DXO MT-ND2 COQ10B GADD45G JUNB LDLRAP1 NR4A2 ZNF600 PITPNC1 RPL31 GZMK IRS2 FAM43A RPS4X RPS29 SH2D1B EIF4A1 PLK2 RPS2 CDKN2D TOMM7 MEPCE RPS27A ARF4 GAB1 HEXIM1 SSBP2 CYTH3 RBM3 RALGAPA1 RPL11 RPL13 ITGA6 RPL39 RPL30 RPS25 MT-ND4 RPS27 RPSA TRAPPC6A NOP53 GADD45B CD44 RPL17 WDR74 ZNF10 MT-CO2 RPL15 EEF1B2

Column: mmc4.xlsx-S4_5_Top300genesPosCor_w_WHO-Gene
Caption: WOS from T1 to T2 displayed higher levels of HLA-DRB5, S100A8, etc. (Figure S4D; **Table S4.1**)  Table S4Monocytes-Related Analysis, Related to Figures 5 and S4
Genes (274): DHCR24 DYSF ATP1B2 GRN IFI44 LYAR LHFPL2 IDH1 CD63 CXCL14 DHCR7 B4GALT5 S100A11 FAM20A CREB3L1 HBA1 CCL7 IL1R2 RNASE3 MMP2 BIRC5 SGMS1 SIRPD CD99 RHOBTB3 AP1S1 MT2A ANG DAB2 EPDR1 SPTBN5 RAB11FIP5 CYP19A1 ABLIM3 CAVIN3 IKBKE ASGR1 IGFBP2 TIFA ACVRL1 CD82 CTSA KCTD14 SNRNP35 SAP30 PDLIM7 F5 S100A10 SCD TMEM167A FOSL1 NFE2 FPR1 TMT1B EPSTI1 LAMC1 SDC4 KIFC3 SREBF2 CEBPD GAS6 CPE POMP BATF SPRY1 FLT3 CD38 NKG7 SLC39A8 MS4A4A PLBD1 HOXB7 IFITM3 PLP2 CD274 S100A12 SPSB1 NECTIN2 FZD5 TRAF3IP2 DNAJC15 GRB10 STAB1 VCAN ANXA3 FAM89A LDLR ABHD17C MUC1 HCFC1R1 CCR2 MAFG CD163 CD14 NIBAN2 HOXB4 MT1X AMPH H2BC9 ACSL1 FLT1 SLC26A8 NPDC1 MCEMP1 LRP8 ZFYVE9 FURIN MMP25 RAB13 PTGR1 EDNRB CTSD ATP5PD MGST3 HPGD STAP2 TCN2 CXCL1 EIF4G3 SH3BGRL3 VAMP5 CREB5 COCH H1-10 CLU STAP1 CAMTA1 UBR4 MT1G NCF1 CAPG ADARB1 CCR1 BEX3 TRIM6 ADAMTS2 SLC1A3 TPST1 ALCAM HMGN5 MMP19 TMSB10 ANXA2R UBTD1 HTR1F MKI67 CFL1 KREMEN1 SLCO4A1 H1-2 H2AJ SQOR IFI6 SCAND1 RNF24 LGALS1 HLX AGFG1 OTOF GYS1 ITGA1 SCN1B PPARG ACOX2 SH2D4A TRIM7 KIAA0040 PDE4D MNDA FPR2 NDUFB9 MT1F UBE2L5 TPM4 NTSR1 KCNG2 TSPO OPTN IFI27L2 LTB4R SH3TC2 MT1H RETN S100A6 DEFB1 MCTP2 IFI27 ST14 ASPH DYNLT5 MSRB1 GCA ITGAM ANKRD22 FN1 NQO1 PFKP HSD3B7 RLN3 TNFRSF11A SH3PXD2B S100A4 MS4A3 S100A13 ALOX5AP PRTN3 HMGB2 KLHDC7B HAMP HOXA9 TIPE3 SPRY2 PLA2G2C EPHB2 RNASE2 GAPDH TIMM8B TIMP4 FUT7 NAIP ITGA7 WASF1 IGFBP7 NISCH PLAC8 S100A8 S100A9 PANX2 HOXB2 TXN FABP5 PIM1 SPATS2L TROAP FKBP5 CXCL3 FCGR1A ANKRD34B HOXA10 MT1M SQLE GCHFR HACD1 GPER1 RNASE1 NICOL1 NEDD4L ASGR2 PHC2 SELL HP TGM2 SERF2 MYL6B TXNDC17 ETV7 SIGLEC11 PGAP1 METTL9 STARD4 EMP1 PKN3 MRPS18C TNFRSF1A MFGE8 TFPI CKAP4 LMNB1 RBP4 ACAP1 HBA2 MGST1 APOC1 CNIH4

Column: mmc4.xlsx-S4_6_Top300genesNegCor_w_WHO-Gene
Caption: WOS from T1 to T2 displayed higher levels of HLA-DRB5, S100A8, etc. (Figure S4D; **Table S4.1**)  Table S4Monocytes-Related Analysis, Related to Figures 5 and S4
Genes (278): CACNA2D3 RHOC SLC25A5 NOP53 SETBP1 SFTPD RPS23 LMBRD1 PTGER4 RASAL3 DST IPMK CCNG1 RPL14 RPS6KA5 ULK2 PMAIP1 NFKBIZ RPA1 TCF7L2 TPT1 RPL41 SH2D1B CD37 ZNF296 PIK3IP1 TNFRSF1B GPR20 LYN RPL10A IMPDH2 HSPA8 IER5 RSAD1 SLC66A3 ITGA4 CYSLTR2 SLC37A2 CXCL16 PNRC1 GPR137B ST13 CD4 ARRDC2 PIK3CG PDCD4 TNF MAPKAPK3 DELE1 ALDH1A1 CACUL1 NAP1L1 COL9A2 CNOT6L ADA IER2 RABGAP1L ZDHHC1 MS4A7 PPM1N CABP4 TSPYL2 FCGR3A COQ2 SYTL1 EEF1A1 HLA-DRA CLEC7A EIF3L FCGR3B NEDD9 BATF3 HLA-DRB1 RAB4A PEA15 CDH23 SNAP23 ATM ENHO RPL26 PCBP2 HLA-DQA1 FUS RPS5 MAP4K1 DNAJB1 IL18BP PTP4A3 RGL4 VPS35 UNC119 TBC1D10C PID1 DDX5 TUBB CAMK1 DNAJB9 TTYH2 EFNB1 NAT9 HIBADH IL21R SEZ6L CD79B PHF19 HES4 EEF2 TPPP3 POLD2 PTPN13 NEURL1 ZBTB4 CD83 NOTCH2 TXNIP ACSF2 CYFIP2 CD300LF SNED1 ADGRE3 RHOB HLA-DPA1 PABPC4 EIF2S3 CNPPD1 PPP1R17 CD74 HLA-DPB1 TBC1D8 TMEM154 PLD4 CKS1B GUCY1A1 HLA-DMB RPS24 KNDC1 RPS15A PIP5K1B FOXP1 PTMA CD244 JUNB NHERF1 RPL10 SSBP2 MGLL EIF1 GPR155 RASSF1 EEF1B2 KLF4 CSF1R CROCC2 LYPD2 MAGED2 C12orf57 RPL23A ADGRE2 ICAM4 FCGR2B TENT5A TMEM134 ZNF703 PPCDC SAXO6 CYP2U1 AGA NR4A1 NOTCH4 VMO1 FCER1A RPS4X LTB GPBAR1 FAM110A MAP3K14 RPL34 FOS LETMD1 SNN PTGDR2 SIGLEC10 TRAPPC6A DPEP2 SARAF AP1S2 UTRN RPS3A SPRED1 TSPAN3 MXD3 RUNX3 FAM13B CDKN1C EIF3E RASA4 CKB PPP1R10 RBFA RAB37 CAMK1D RPL30 GNG2 FTH1 SPN SCGB3A1 BAIAP2 CYSLTR1 EVL ZFAND1 ZMAT1 IRAG2 TMC6 TTC19 NACA ABI3 CBFA2T3 TSTD1 PHACTR1 SLC44A2 PRADC1 LKAAEAR1 CASP5 TNFRSF8 CCNI RPS12 PABPC1 CDK2AP1 NAAA LST1 GDI2 ARL4C SETDB2 TBC1D10A RPL4 HSP90AB1 TGFBI BTK SNX5 ZG16B MZT1 VMA22 S100Z CHST7 RPL11 RPL21 SCRN1 CDIP1 PHTF2 OXR1 RASSF5 SLC29A1 HSD17B8 WSB1 KLHL5 RTN1 OAZ2 CYP4F22 RHOF CIRBP MRAS NPM1 RFTN1 BTG2 RPL35A EIF4A2 HES1 ANKRD44 FAM162A RPL5 PITHD1 EIF4B CD1C CCSAP NAPSA ZBTB20 HCAR3 SYT17

Column: mmc4.xlsx-S4_12_DEGs_in_each_cluster-cluster_0
Caption: WOS from T1 to T2 displayed higher levels of HLA-DRB5, S100A8, etc. (Figure S4D; **Table S4.1**)  Table S4Monocytes-Related Analysis, Related to Figures 5 and S4
Genes (5): BHLHE40 CDKN1A IER3 ID2 ZFP36

Column: mmc4.xlsx-S4_12_DEGs_in_each_cluster-cluster_1
Caption: WOS from T1 to T2 displayed higher levels of HLA-DRB5, S100A8, etc. (Figure S4D; **Table S4.1**)  Table S4Monocytes-Related Analysis, Related to Figures 5 and S4
Genes (5): GAPDH B2M ACTB CD74 HLA-B

Column: mmc4.xlsx-S4_12_DEGs_in_each_cluster-cluster_3
Caption: WOS from T1 to T2 displayed higher levels of HLA-DRB5, S100A8, etc. (Figure S4D; **Table S4.1**)  Table S4Monocytes-Related Analysis, Related to Figures 5 and S4
Genes (5): S100A8 S100A6 S100A4 RPL39 S100A12

Column: mmc4.xlsx-S4_12_DEGs_in_each_cluster-cluster_4
Caption: WOS from T1 to T2 displayed higher levels of HLA-DRB5, S100A8, etc. (Figure S4D; **Table S4.1**)  Table S4Monocytes-Related Analysis, Related to Figures 5 and S4
Genes (5): S100A8 RPL39 S100A4 HLA-E S100A6

Column: mmc4.xlsx-S4_12_DEGs_in_each_cluster-cluster_5
Caption: WOS from T1 to T2 displayed higher levels of HLA-DRB5, S100A8, etc. (Figure S4D; **Table S4.1**)  Table S4Monocytes-Related Analysis, Related to Figures 5 and S4
Genes (5): S100A6 S100A12 S100A8 TSPO S100A9

Column: mmc4.xlsx-S4_12_DEGs_in_each_cluster-cluster_6
Caption: WOS from T1 to T2 displayed higher levels of HLA-DRB5, S100A8, etc. (Figure S4D; **Table S4.1**)  Table S4Monocytes-Related Analysis, Related to Figures 5 and S4
Genes (5): FCGR3A MS4A7 LST1 COTL1 RPS19

Column: mmc4.xlsx-S4_12_DEGs_in_each_cluster-cluster_7
Caption: WOS from T1 to T2 displayed higher levels of HLA-DRB5, S100A8, etc. (Figure S4D; **Table S4.1**)  Table S4Monocytes-Related Analysis, Related to Figures 5 and S4
Genes (5): CDC37 GAPDH LYZ VCAN S100A9

Column: mmc4.xlsx-S4_12_DEGs_in_each_cluster-cluster_8
Caption: WOS from T1 to T2 displayed higher levels of HLA-DRB5, S100A8, etc. (Figure S4D; **Table S4.1**)  Table S4Monocytes-Related Analysis, Related to Figures 5 and S4
Genes (5): IFITM1 LY6E IFITM3 ISG15 IFI6

Column: mmc1.xlsx-S1_6_Pro_Met_changes_vs_WHO-Proteins; mmc1.xlsx-S1_6_Pro_Met_changes_vs_WHO-Unnamed_41; mmc1.xlsx-S1_6_Pro_Met_changes_vs_WHO-Unnamed_49
Caption: are only shown if they have degree ≥5. Complete results are provided in the **Table S1.7**  Table S1Human Subject Details, Plasma Proteomic and Metabolomic Datasets and Analysis, and CITE-Seq Antibodies, Related to Figures 1 and S1
Genes (441): SRC ADGRE2 SIRT5 DDC PPM1B PGF THOP1 IL22RA1 KRT19 CTSO NPDC1 FABP2 MAX PLIN1 ADAMTS13 LRP1 PRKRA TNFSF12 FES SPRY2 TRAF2 IL10RB PON2 BOC SH2D1A CCL19 IL24 IL12B IFNG GLB1 CD2AP IL17C NRTN AREG PILRB ADM ITGB1BP2 CXCL9 RIGI IL17D NUB1 XCL1 HEXIM1 LHB IL18R1 RRM2B LRIG1 PDGFB ITGB7 IDUA GALNT10 FAM3C CD83 ENTPD2 PRKAB1 BIRC2 CALCA EGLN1 NPPB BACH1 CXCL5 PAG1 CCL7 VEGFA ITGA11 GALNT3 FCGR2B SSC4D USP8 NTF4 PRDX5 ADA DPP7 NGF IKBKG TOP2B CXCL12 EGFL7 ENTPD5 IL10 PDCD1 CCL17 TSLP HMOX1 ANXA11 MASP1 CASP8 COMT EPO FOSB VCAN PDGFC DNER IL6 EIF4G1 METRNL THBD STK4 NF2 HSPB1 GDF2 TNNI3 PDP1 CLSTN2 DKK1 DCN IL5 MMP10 IL1A GLO1 PRELP CD84 LTA SLAMF7 CCL2 ENPP7 HGF CCL23 CLEC4G NQO2 ICA1 KLK10 IL1RN THPO DSG4 ENTPD6 CD274 ERBIN PLAU FCRL6 SIRT2 TNFRSF13B NCF2 DIABLO TYRO3 CD40 RASSF2 VEGFD MILR1 NUCB2 PRDX1 FLT3LG DPP6 AMBP FGR FOXO1 CALR IL15RA ARNT NCR1 CDH2 CNTN2 HNMT ADGRG2 ANGPT2 NPTXR CTRC GH1 EDIL3 BAG6 LIF CXCL11 LILRB4 TRIM5 QDPR ALDH1A1 GHRL SDC4 FABP6 TNFRSF11B CLSPN VSIG2 PRDX3 PRKCQ CTSL ENO2 MAEA IL10RA CCL20 HPGDS SORT1 CXCL6 TNFRSF10B LAMP3 FXYD5 IL18 SPON2 PTPRJ MVK F3 IRAK4 TXNDC5 STXBP3 PDCD1LG2 PRSS8 ARG1 SERPINA9 IL2RB ZBTB16 CD5 NOS3 CXCL8 LILRA5 CD244 FST WAS CCL8 HAO1 MMP7 TRIM21 NFATC3 SERPINB6 OSCAR TNFRSF10A FCRL1 CCL4 MMP1 ATP6AP2 CCL13 CXCL1 NECTIN2 ARTN RARRES1 LAG3 IL20 ITM2A CD164 MERTK PAPPA CD28 APLP1 AHCY CA5A REN BTN3A2 VASH1 PSMA1 CDHR5 EDAR FGF21 FKBP4 MARCO CXADR ENAH CSF1 IL36R MCFD2 LGALS9 CRKL EIF4EBP1 PXN GAL RTN4R CTSH PPP1R2 CCL28 S100P CAPG GLRX TGM2 FAM3B ANGPTL7 LIFR PARP1 TIGAR CA12 MAGED1 PPP1R9B SULT1A1 KLRD1 TFF2 TGFB1 NPPC PTK7 IL4 SERPINB8 PVALB SOST CSNK1D STX8 ALDH3A1 PLXNA4 IFNLR1 OSM ITGB6 TNFSF10 ANGPTL1 PIK3AP1 TANK DAPP1 CLUL1 ACP6 IL2 TMPRSS15 IL13 HCLS1 FGF2 PTX3 BANK1 YES1 LRP11 ANXA4 ACE2 CKAP4 BMP6 CLEC4C STAMBP ANGPT1 GDNF DPP10 MMP12 DFFA RASA1 LTA4H DCTN1 CLEC5A CD4 MAP4K5 LAT2 ITGA6 CX3CL1 CHRDL2 MGMT IL33 KPNA1 CRH CES2 CBLIF CLEC4A LEP APEX1 SMAD1 PIGR AIFM1 TGFA OLR1 EIF5A CLEC6A IL20RA DAB2 DCBLD2 CCDC80 CD79B NTF3 DGKZ ADGRG1 ST3GAL1 IL16 DECR1 KITLG METAP1 CANT1 FGF19 NOMO1 AMN CDSN HBEGF SUMF2 JUN TNFSF11 ITGB1BP1 RCOR1 AGR2 TSHB SIGLEC7 TINAGL1 NADK AGRP IL17A ROR1 FCRL3 CCL25 SOD2 S100A12 PRSS27 SNAP23 HDGF CXCL10 CDCP1 FABP9 INPPL1 PSIP1 PTN STC1 IGFBPL1 CA14 BTC LPL SIT1 CCL3 SERPINA12 TEK IRF9 CST5 REG4 CLEC1A CLEC4D TREM1 F2R IL4R SELPLG CCL11 CD40LG BID THBS2 TNFSF14 AGER RNASE3 SH2B3 SLAMF1 IL7 CNTNAP2 FBP1 TNF NBN PTH1R AXIN1 HAVCR1 SEMA3F HSD11B1 CLEC7A PLXDC1 BAMBI GRAP2 TYMP IRAK1 FKBP1B MEP1B PADI2 TNFRSF11A KYAT1 TPSAB1 TNFRSF9 IL12RB1 CLMP FGF23 SRPK2 LY75 CEACAM8 CA13 CD1C

Column: mmc1.xlsx-S1_7_Circos_plot_interactions-name2
Genes (298): MAX REN CXCL1 FGF23 TFF2 DAB2 PTX3 IL10RB PRDX1 CLEC5A AIFM1 GALNT3 DSG4 PRDX5 FGF2 ENPP7 TGFA HAVCR1 SNAP23 SLAMF7 CA13 MMP7 PRKCQ CD83 ERBIN FGF21 TOP2B CSF1 ICA1 EPO F3 OSCAR PILRB PDGFC CCL2 ST3GAL1 FKBP1B NCF2 LILRB4 STC1 NUB1 CCL13 TMPRSS15 LRP11 BAMBI STX8 IRAK1 NFATC3 INPPL1 CD84 TRAF2 CA5A ANGPT2 SRPK2 MMP12 CCL20 NPPC IL15RA CXADR DCN DCBLD2 CKAP4 CA12 CXCL6 HGF PTK7 FXYD5 TANK FKBP4 NCR1 LAG3 CCL25 IL22RA1 ENO2 HEXIM1 PIK3AP1 MAP4K5 CLEC4C CCL7 CLEC6A EIF4G1 FCRL3 PVALB CD274 FOSB THBS2 CCL11 MMP10 CALCA MVK CLEC4D RTN4R WAS ENAH APLP1 IL7 BANK1 THBD IL18R1 CD2AP HMOX1 CD164 PLAU TNF DKK1 DIABLO KYAT1 CXCL11 ADM CLEC7A NPPB MILR1 LAT2 BMP6 FCGR2B AGR2 AXIN1 CD40 CXCL9 S100A12 EDAR AMN CD1C CA14 GH1 SMAD1 SH2B3 CTSH CSNK1D HDGF SEMA3F PRSS8 PPP1R9B FABP9 AHCY IL36R IGFBPL1 LRIG1 DFFA NPDC1 HBEGF CLMP COMT THOP1 GALNT10 CCL19 CASP8 QDPR CCL17 PDGFB MAEA CDH2 PON2 CXCL10 LILRA5 TNFSF11 PAG1 TINAGL1 MAGED1 IL10 CALR SDC4 TREM1 IL12B AGER BID ITGB7 MERTK CRH IL4R LPL CXCL5 APEX1 PGF TNFSF10 SULT1A1 PPP1R2 ANGPT1 CXCL8 FES ANXA4 PRKRA SERPINB8 YES1 LIF TNFRSF10A VEGFA KRT19 GRAP2 ANGPTL1 TNNI3 CD79B AGRP BIRC2 METRNL SORT1 PTN ITGB1BP1 SPRY2 IL12RB1 ACE2 USP8 SPON2 KLK10 RRM2B LTA VCAN MARCO CTSO LAMP3 CCL3 RCOR1 NTF3 F2R CDSN TNFRSF10B SUMF2 PRKAB1 FLT3LG IRAK4 HCLS1 RASSF2 BAG6 SH2D1A CD40LG TNFRSF11B LRP1 CEACAM8 TNFRSF11A NUCB2 TNFRSF9 ITGB6 FAM3B TGFB1 HSD11B1 SIRT2 IKBKG ANGPTL7 MGMT PLXNA4 CLEC4A PXN VSIG2 SERPINB6 SIGLEC7 IDUA S100P IFNG NADK ROR1 IL6 TRIM5 BTN3A2 PTPRJ SRC FAM3C FABP2 STAMBP CD244 LY75 NF2 CD28 PSIP1 CRKL GDF2 CDCP1 DCTN1 BTC HPGDS ATP6AP2 PDCD1LG2 TNFSF12 CTSL ITGA6 HAO1 LTA4H FOXO1 ITGB1BP2 DGKZ IL1RN CES2 ANXA11 PRSS27 IL17C CCL23 ENTPD6 PARP1 CCDC80 TXNDC5 VASH1 IL18 LGALS9 NOS3 VEGFD CX3CL1 ENTPD5 CLSPN CST5
